Paper: PMC8277196
Gene lists read by software from the paper's tables and supplementary files (Rummagene). Names were converted to human gene symbols, whatever the organism studied; row order is not kept.

Column: Data_Sheet_1.DOCX-0-Protein_target_of_antibody
Caption: were incubated with primary antibodies specific for BECN1, LC3B, or LAMP1 diluted as in **Supplementary Table 1**  Click here for additional data file
Genes (6): BECN1, EEA1, GAPDH, LAMP1, MAP1LC3B, PIWIL1
